Gene lists read by software from the paper's tables and supplementary files (Rummagene). Names were converted to human gene symbols, whatever the organism studied; row order is not kept.

Genes (873): ABCA1 ABCA12 ABCA13 ABCA2 ABCA4 ABCA7 ABCB11 ABCB4 ABCC1 ABCC10 ABCC11 ABCC2 ABCC3 ABCC4 ABCC5 ABCC6 ABCC8 ABCC9 ABCD1 ABCD2 ABCD3 ABCG1 ABCG8 ACACA ACACB ACE ACE2 ACSL1 ACSL3 ACSL4 ADA ADAMTS8 ADCYAP1 ADD2 ADRA1A AGXT AKAP7 AKR1C1 AKR1C4 ALB ANK2 ANKH ANO1 ANO10 ANO2 ANO3 ANO4 ANO5 ANO6 ANO7 ANO8 ANO9 ANXA1 ANXA5 ANXA6 APBA1 APOA1 APOA2 APOA4 APOA5 APOC1 APOC2 APOC3 APOE APOL1 AQP1 AQP10 AQP11 AQP2 AQP3 AQP4 AQP5 AQP6 AQP7 AQP8 AQP9 ARHGEF9 ARL6IP5 ARMC1 ASIC1 ASIC2 ASIC3 ASIC4 ASIC5 ASPH ATOX1 ATP10A ATP10B ATP10D ATP11A ATP11B ATP11C ATP12A ATP13A1 ATP13A2 ATP13A3 ATP13A4 ATP13A5 ATP1A1 ATP1A2 ATP1A3 ATP1A4 ATP1B1 ATP1B2 ATP1B3 ATP1B4 ATP2A1 ATP2A2 ATP2A3 ATP2B1 ATP2B2 ATP2B3 ATP2B4 ATP2C1 ATP2C2 ATP4A ATP4B ATP5F1A ATP5F1B ATP5F1C ATP5F1D ATP5F1E ATP5MC1 ATP5MC2 ATP5MC3 ATP5ME ATP5MF ATP5MG ATP5MGL ATP5PB ATP5PD ATP5PF ATP5PO ATP6AP1 ATP6V0A1 ATP6V0A2 ATP6V0A4 ATP6V0B ATP6V0C ATP6V0D1 ATP6V0D2 ATP6V0E1 ATP6V0E2 ATP6V1A ATP6V1B1 ATP6V1B2 ATP6V1C1 ATP6V1C2 ATP6V1D ATP6V1E1 ATP6V1E2 ATP6V1F ATP6V1G1 ATP6V1G2 ATP6V1G3 ATP6V1H ATP7A ATP7B ATP8A1 ATP8A2 ATP8B1 ATP8B2 ATP8B3 ATP8B4 ATP9A ATP9B AVP BAK1 BAX BBC3 BDKRB2 BEST1 BEST2 BEST3 BEST4 BHLHA15 BSG BSND BSPRY C8orf44-SGK3 CA1 CA12 CA13 CA14 CA2 CA3 CA4 CA5A CA5B CA6 CA7 CA9 CACFD1 CACHD1 CACNA1A CACNA1B CACNA1C CACNA1D CACNA1E CACNA1F CACNA1G CACNA1H CACNA1I CACNA1S CACNA2D1 CACNA2D2 CACNA2D3 CACNA2D4 CACNB1 CACNB2 CACNB3 CACNB4 CACNG1 CACNG2 CACNG3 CACNG4 CACNG5 CACNG6 CACNG7 CACNG8 CALCRL CALHM1 CALHM2 CALHM3 CALM1 CALM2 CALM3 CAMK2A CAMK2D CAMK2G CASK CASQ1 CASQ2 CASR CATSPER1 CATSPER2 CATSPER3 CATSPER4 CAV1 CCL19 CCL21 CCL3 CCL5 CCL8 CCN2 CCR1 CCR5 CCR7 CCS CCT8L2 CD36 CDC50A CDH23 CDK2 CDK5 CDKN1B CEACAM1 CETP CFTR CHERP CHRFAM7A CHRM5 CHRNA1 CHRNA10 CHRNA2 CHRNA3 CHRNA4 CHRNA5 CHRNA6 CHRNA7 CHRNA9 CHRNB1 CHRNB2 CHRNB3 CHRNB4 CHRND CHRNE CHRNG CLCA1 CLCA2 CLCA4 CLCC1 CLCN1 CLCN2 CLCN3 CLCN4 CLCN5 CLCN6 CLCN7 CLCNKA CLCNKB CLDN10 CLDN15 CLDN16 CLIC1 CLIC2 CLIC3 CLIC4 CLIC5 CLIC6 CLN3 CLN8 CLNS1A CLTC CNGA1 CNGA2 CNGA3 CNGA4 CNGB1 CNGB3 CNNM1 CNNM2 CNNM3 CNNM4 COA6 COMMD3 COMMD9 COP1 CORO1A COX10 COX11 COX15 COX17 COX4I1 COX4I2 COX5A COX5B COX6A1 COX6A2 COX6B1 COX6B2 COX6C COX7A1 COX7A2 COX7A2L COX7B COX7B2 COX7C COX8A COX8C CP CPLX1 CPQ CPT1A CPT1B CPT2 CROT CSN2 CTNS CUL5 CUTC DDI2 DMAC2L GALNT17 GET3 GSAP MCUB MCUR1 MPC1 MPC2 PCSK9 PDCD10 PDE2A PDE3B PDE4DIP PDE9A PDGFA PDGFB PDGFC PDGFD PDXDC1 PERP PGAP2 PGAP3 PHEX PI4K2A PI4KA PI4KB PICALM PICK1 PIDD1 PIK3C2A PIKFYVE PITPNB PITPNM1 PJA2 PKD1 PKDCC PKMYT1 PKN3 PLA2G12A PLA2G4A PLA2G5 PLAGL1 PLCE1 PLD1 PLD2 PLEKHA3 PLEKHA8 PLIN3 PLK3 PLPP3 PLSCR1 PMEL PMEPA1 PNPLA8 POFUT2 POMGNT1 POSTN PPARG PPHLN1 PPIL2 PPP1R15A PPP6C PPP6R1 PPP6R3 PPT1 PREB PRELP PREPL PRKACA PRKCE PRKCI PRKD1 PRKD2 PRKG1 PRMT5 PRNP PROC PROS1 PROZ PRRC1 PSEN1 PSEN2 PSENEN PSKH1 PSMB3 PSMB6 PSMG1 PTCH1 PTGDS PTGES2 PTGFRN PTGS1 PTHLH PTPRN PWP1 QPCTL QSOX1 QSOX2 RAB10 RAB11A RAB11FIP5 RAB12 RAB13 RAB14 RAB1A RAB1B RAB20 RAB21 RAB26 RAB27A RAB27B RAB29 RAB2A RAB2B RAB30 RAB31 RAB32 RAB33B RAB34 RAB35 RAB36 RAB38 RAB39B RAB3GAP1 RAB41 RAB43 RAB6A RAB6B RAB6C RAB7A RAB7B RAB8A RAB9A RABAC1 RABEPK RABGAP1L RAC1 RAF1 RAP1GAP RAPSN RASGRP1 RASIP1 RASSF9 RBFOX1 RER1 RESP18 RFFL RFNG RGP1 RGS19 RGS20 RHBDD2 RHBDF1 RHEB RHO RHOBTB3 RHOQ RHOU RIC3 RND3 RNF121 RNF122 RNF128 RNF13 RNF144A RNF175 RNF24 ROCK1 RP2 RPGR RPH3A RRAGA RRAGB RSAD2 RTN3 RUSC1 RUVBL1 RXYLT1 SACM1L SAR1A SAR1B SART1 SCAMP1 SCAMP2 SCAMP3 SCAMP5 SCAP SCARA3 SCFD1 SCOC SCP2D1 SCRG1 SCYL1 SCYL2 SCYL3 SDC1 SDC2 SDC3 SDC4 SDF4 SEC13 SEC14L1 SEC16A SEC16B SEC22B SEC23A SEC23B SEC23IP SEC24A SEC24B SEC24C SEC24D SEC31A SECTM1 SELENOM SERINC3 SERINC5 SERPINA1 SGCE SGMS1 SGMS2 SGSM1 SH3D19 SH3GL2 SH3GLB1 SH3RF1 SI SIX5 SLC11A2 SLC16A13 SLC1A5 SLC1A6 SLC24A5 SLC26A11 SLC2A1 SLC2A4 SLC30A1 SLC30A5 SLC30A6 SLC30A7 SLC30A8 SLC33A1 SLC35A1 SLC35A2 SLC35A3 SLC35A4 SLC35A5 SLC35B1 SLC35B2 SLC35B3 SLC35B4 SLC35C1 SLC35D2 SLC35G2 SLC35H1 SLC39A11 SLC39A13 SLC39A14 SLC39A7 SLC50A1 SLC52A3 SLC9A7 SLC9A8 SMDT1 SMO SMPD3 SMPD4 SNAP25 SNAP29 SNAPIN SNCA SNCB SNX1 SNX17 SNX9 SOD3 SORL1 SORT1 SOST SP3 SPATA16 SPEF2 SPG21 SPPL2A SPPL2B SPPL3 SPRY1 SPRY4 SPTBN2 SPX SRCAP SREBF1 SREBF2 SRGN ST3GAL1 ST3GAL2 ST3GAL3 ST3GAL4 ST3GAL5 ST3GAL6 ST6GAL1 ST6GAL2 ST6GALNAC1 ST6GALNAC2 ST6GALNAC3 ST6GALNAC4 ST6GALNAC5 ST6GALNAC6 ST8SIA1 ST8SIA2 ST8SIA3 ST8SIA4 ST8SIA5 ST8SIA6 STARD9 STC2 STEAP2 STEAP4 STING1 STIP1 STK16 STK25 STMN2 STMN3 STMN4 STRN3 STS STX10 STX11 STX12 STX16 STX18 STX4 STX5 STX6 STX8 SULF1 SULF2 SURF4 SVIP SYAP1 SYBU SYN1 SYNDIG1L SYNE1 SYNRG SYS1 SYT1 SYT17 TAF11 TAF7 TAPBP TAPBPL TAS2R16 TBC1D14 TBC1D20 TCP1 TERF2 TEX261 TFAP2A TFG TG TGFA TGFB1 TGFBI TGM4 TGOLN2 TICAM2 TIPIN TJAP1 TLR1 TLR2 TLR3 TLR6 TLR7 TLR8 TLR9 TMBIM1 TMBIM4 TMC6 TMC8 TMCO1 TMED1 TMED10 TMED2 TMED3 TMED5 TMED7 TMED9 TMEM115 TMEM130 TMEM132A TMEM165 TMEM167A TMEM167B TMEM192 TMEM214 TMEM43 TMEM59 TMEM59L TMEM79 TMF1 TNFRSF1A TNKS TNKS2 TNRC6A TOM1L1 TOPBP1 TP73 TPST1 TPST2 TPTE2 TRAPPC1 TRAPPC10 TRAPPC2 TRAPPC2L TRAPPC3 TRAPPC4 TRAPPC5 TRAPPC6A TRAPPC6B TRAPPC8 TRAPPC9 TRIM23 TRIM68 TRIP10 TRIP11 TRPM4 TRRAP TSC2 TSNAX TSPOAP1 TXNDC8 TYR UBAC1 UBAP1 UBIAD1 UBXN2B UGCG UMOD UNC13B UNC50 UNC93B1 USO1 USP32 USP33 USP6NL USP8 UST UXS1 VAC14 VAMP2 VAMP3 VAMP4 VAMP5 VAMP7 VAPA VAPB VCAM1 VCAN VCPIP1 VMA12 VPS41 VPS45 VPS52 VPS53 VPS54 VPS9D1 VRK1 VTI1A VTI1B WASL WDR44 WDR77 WHAMM WIPI1 WLS WNT1 WNT3 WNT3A WNT4 WNT5A WNT5B WNT6 WNT7A WNT7B WWOX XPA XPR1 XRN1 XYLT1 XYLT2 YES1 YIF1A YIPF3 YIPF4 YIPF5 YIPF6 YKT6 ZC3HAV1 ZDHHC12 ZDHHC13 ZDHHC15 ZDHHC16 ZDHHC17 ZDHHC18 ZDHHC2 ZDHHC21 ZDHHC22 ZDHHC3 ZDHHC4 ZDHHC7 ZDHHC8 ZDHHC9 ZFPL1 ZFYVE1 ZG16 ZNF148 ZNF622 ZP1 ZP2
Column: mmc5.xlsx-Table_S4-Unnamed_27
Caption: genes with FPKM >1 in at least one sample. Among ∼2,000 DE genes found (**Table S4**)  Table S4. Differential Expression Results for WT and AVL9- or DENND5A-KD Cells, Related to Figure 4

Genes (1238): A4GALT A4GNT AATF ABCA1 ABCA5 ABCA7 ABCB6 ABCG1 ABO ACAN ACBD3 ACER2 ACER3 ACHE ACO1 ACP3 ACR ACSL3 ACTL7A ADAM10 ADAM19 ADCY3 AFTPH AGBL4 AGPAT3 AGRN AGRP AGTRAP AIMP1 AKAP8 AKAP9 AKR7A2 AKT3 AKTIP ALB ALX1 AMPH ANGPTL3 ANK3 ANKRD28 AOC3 AP1AR AP1B1 AP1G1 AP1G2 AP1M1 AP1M2 AP1S1 AP1S2 AP1S3 AP2A1 AP2B1 AP3B1 AP3B2 AP3D1 AP3M1 AP3M2 AP3S1 AP3S2 AP4B1 AP4E1 AP4M1 AP4S1 APBA1 APC2 APH1A APOB APOE APOO APP AQP2 ARAP1 ARCN1 AREG ARF1 ARF3 ARF4 ARF5 ARF6 ARFGAP1 ARFGAP2 ARFGAP3 ARFGEF1 ARFGEF2 ARFIP1 ARFIP2 ARFRP1 ARHGAP21 ARHGAP32 ARHGAP4 ARHGEF2 ARID3A ARL1 ARL17B ARL3 ARPC2 ARRB1 ARSB ARSL ARV1 ASAP2 ASCC3 ASH1L ATAT1 ATF6 ATF6B ATG9A ATL1 ATP11B ATP1A1 ATP1A3 ATP2B3 ATP2C1 ATP2C2 ATP6V0A1 ATP7A ATP7B ATP8A1 ATP8A2 ATP8B1 ATP8B2 ATP8B3 ATP8B4 ATP9A ATP9B ATR ATXN2 AVPR2 AXIN2 B2M B3GALNT1 B3GALNT2 B3GALT1 B3GALT2 B3GALT4 B3GALT5 B3GALT6 B3GAT1 B3GAT2 B3GAT3 B3GNT2 B3GNT3 B3GNT4 B3GNT5 B3GNT6 B3GNT7 B3GNT8 B3GNT9 B4GALNT1 B4GALNT2 B4GALNT3 B4GALNT4 B4GALT1 B4GALT2 B4GALT3 B4GALT4 B4GALT5 B4GALT6 B4GALT7 BACE1 BACE2 BCAN BCAP31 BCL9 BECN1 BEND5 BET1 BET1L BGLAP BGN BHLHE40 BICD1 BICD2 BIRC6 BIRC7 BLZF1 BMP1 BOK BPNT2 BSG BSN BST2 BTN3A3 C11orf24 C1GALT1 C1GALT1C1 C6orf89 CA4 CABP1 CABP2 CABP7 CALN1 CALR CALU CAMK1G CAMKMT CAND1 CANT1 CAPN2 CAPN8 CASQ1 CAT CAV1 CAV2 CAV3 CBFA2T3 CBLN3 CBY1 CBY2 CCDC110 CCDC88A CCDC91 CCN2 CCNA2 CD14 CD1E CD36 CD44 CD46 CD55 CD59 CD74 CD79B CDC42 CDC42EP1 CDC50A CDC6 CDH1 CDIPT CDK13 CDK5RAP2 CEP57 CEP83 CEP85 CERKL CERS1 CERT1 CFTR CGA CHAC1 CHEK2 CHIC2 CHID1 CHPF CHPF2 CHPT1 CHST1 CHST10 CHST11 CHST12 CHST13 CHST14 CHST15 CHST2 CHST3 CHST4 CHST5 CHST6 CHST7 CHST8 CHST9 CHSY1 CHSY3 CIB1 CIMAP3 CLASP1 CLASP2 CLCC1 CLCN3 CLCN5 CLEC18A CLEC18B CLEC18C CLIC5 CLINT1 CLIP3 CLN3 CLN5 CLSTN1 CLSTN2 CLSTN3 CLTA CLTB CLTC CLTCL1 CLU CLVS1 CLVS2 CNGA2 CNGA4 CNGB1 CNIH1 CNIH2 CNIH3 CNKSR2 CNST CNTNAP2 COG1 COG2 COG3 COG4 COG5 COG6 COG7 COG8 COL1A1 COL26A1 COL7A1 COPA COPB1 COPB2 COPE COPG1 COPG2 COPZ1 COPZ2 COQ6 CORO7 CPD CPE CPTP CRACR2A CREB3 CREB3L4 CREG2 CRELD2 CRHBP CRHR2 CRYAB CRYL1 CSDE1 CSGALNACT1 CSGALNACT2 CSNK1D CSPG4 CSPG5 CTLA4 CTNNA1 CTSC CTSZ CTTN CUBN CUL3 CUL7 CUX1 CWC22 CXCL14 CYBA CYP2E1 CYTH1 CYTH2 CYTH3 CYTH4 DAOA DBI DBNL DCN DDHD2 DDX31 DEFA1 DEFA1B DEFA3 DEFA4 DEFA5 DEFA6 DEFB1 DEFB103A DEFB103B DEFB4A DENND4B DENND5A DHCR24 DIAPH2 DIPK2A DLG1 DNAJC28 DNM1 DNM1L DNM2 DNM3 DNMBP DOP1B DPP7 DPY30 DRAM2 DRC4 DSE DSEL DUSP10 DUSP26 DYM DYNAP DYNC2H1 DYNLT1 DYNLT4 EAPP EBAG9 ECE2 ECPAS EGFR EHF EI24 ELAPOR1 ELF4 EMID1 EMP2 ENPP7 ENTPD4 ENTPD6 EPHA4 EPN2 ERC1 ERF ERGIC1 ERGIC2 ERGIC3 ESCO2 ESR1 EVI5 EXT1 EXT2 F10 F2 F2R F2RL1 F5 F7 F8 F9 FAM20A FAM20B FAM20C FAM3C FASN FBXL14 FBXW8 FES FEZ1 FGD1 FGD2 FGD3 FGD4 FGD5 FGD6 FGF22 FGF23 FGF7 FGFR2 FGFR3 FGFR4 FGFRL1 FIBIN FIG4 FKRP FKTN FMOD FNBP1 FNBP1L FNDC3A FOLR1 FSTL3 FTCD FURIN FUT1 FUT2 FUT3 FUT4 FUT5 FUT6 FUT7 FUT8 FUT9 FZD5 FZD8 GABARAP GABARAPL1 GABARAPL2 GAD2 GAK GAL GAL3ST1 GAL3ST2 GAL3ST3 GAL3ST4 GALNT1 GALNT10 GALNT11 GALNT12 GALNT13 GALNT14 GALNT15 GALNT16 GALNT18 GALNT2 GALNT3 GALNT4 GALNT5 GALNT6 GALNT7 GALNT8 GALNT9 GALNTL6 GALT GANAB GAS6 GASK1B GBA2 GBF1 GBGT1 GBP1 GBP2 GBP3 GBP4 GBP5 GCC1 GCC2 GCNT1 GCNT2 GCNT3 GCNT4 GCNT7 GDI1 GDI2 GGA1 GGA2 GGA3 GGTA1 GIMAP1 GIMAP8 GJA1 GKAP1 GLA GLB1 GLCE GLG1 GLIPR2 GLIS3 GLT8D1 GLT8D2 GLYR1 GNAI3 GNAS GNPNAT1 GNPTAB GNPTG GNRH1 GOLGA1 GOLGA2 GOLGA3 GOLGA4 GOLGA5 GOLGA6A GOLGA6B GOLGA6C GOLGA6D GOLGA6L10 GOLGA6L2 GOLGA6L9 GOLGA7 GOLGA7B GOLGA8A GOLGA8B GOLGA8G GOLGA8H GOLGA8J GOLGB1 GOLIM4 GOLM1 GOLM2 GOLPH3 GOLPH3L GOLT1A GOLT1B GOPC GORAB GORASP1 GORASP2 GOSR1 GOSR2 GPC1 GPC2 GPC3 GPC4 GPC5 GPC6 GPER1 GPHRA GPHRB GPR107 GPR143 GPSM1 GRB2 GRHL1 GRIA1 GRINA GRM6 GTPBP4 GXYLT1 GZF1 H1-0 HACE1 HAUS2 HCK HDAC3 HDAC5 HEPACAM2 HERC1 HFE HID1 HIP1 HLA-A HLA-B HLA-C HLA-DPA1 HLA-DPB1 HLA-DQA1 HLA-DQA2 HLA-DQB1 HLA-DQB2 HLA-DRA HLA-DRB1 HLA-DRB3 HLA-DRB4 HLA-DRB5 HLA-E HLA-F HLA-G HM13 HOOK3 HRAS HS2ST1 HS3ST1 HS3ST2 HS3ST3A1 HS3ST3B1 HS3ST4 HS3ST5 HS3ST6 HS6ST1 HS6ST2 HSPB8 HSPG2 HTR5A HTT HYAL2 ICA1 ID1 IER3IP1 IFNGR2 IFT20 IFT57 IGF2R IGFBP6 IL15 IL15RA IL17RD ING2 INPP5B INPP5E INPP5K INPPL1 INS IPO5 IRGM ITGA5 ITM2A ITM2B ITM2C JAKMIP2 JAKMIP3 JAM3 KAT6A KBTBD8 KCNA5 KCNIP3 KCNJ2 KCNJ6 KCNS3 KDELR1 KDELR2 KDELR3 KDR KERA KIAA0319L KIF13A KIF1C KIF20A KIFAP3 KIFC3 KLF5 KLHL12 KLHL20 KLK11 KRT2 LALBA LAMTOR1 LAP3 LAPTM4A LARGE1 LARGE2 LARP7 LAX1 LDLR LDLRAP1 LEPROT LFNG LGR5 LGR6 LHB LIG1 LIMK1 LIPG LITAF LLGL1 LMAN1 LMAN2 LMAN2L LMF1 LMTK2 LMTK3 LPCAT1 LPCAT2 LRBA LRP2 LRP6 LRRK2 LST1 LUM LYN LZTR1 M6PR MACF1 MALL MAML2 MAN1A1 MAN1A2 MAN1B1 MAN1C1 MAN2A1 MAN2A2 MANEA MANEAL MAP2K1 MAP2K2 MAP4K2 MAP6 MAP6D1 MAPK1 MAPK3 MAPK8IP3 MAPKAP1 MAPRE1 MARCHF1 MARCHF4 MARCHF9 MBTPS1 MBTPS2 MCFD2 MDFIC MDGA1 MECOM METTL22 MFNG MGAT1 MGAT2 MGAT3 MGAT4A MGAT4B MGAT4C MGAT5 MGAT5B MICALL1 MINK1 MLANA MMD MMD2 MMGT1 MMP11 MMP13 MMP14 MMP16 MMP24 MOB4 MPHOSPH9 MPIG6B MPL MPLKIP MPPE1 MSH6 MSLN MTOR MTUS1 MUC1 MUC12 MUC13 MUC15 MUC16 MUC17 MUC19 MUC2 MUC20 MUC21 MUC3A MUC3B MUC4 MUC5AC MUC5B MUC6 MUC7 MUCL1 MYO18A MYO1B MYO5A MYO6 MYOC NAA25 NAA60 NAGPA NAPA NAPRT NBEA NCALD NCAM1 NCAN NCK1 NCK2 NCOA2 NCS1 NCSTN NDFIP1 NDFIP2 NDRG2 NDST1 NDST2 NDST3 NDST4 NECAB3 NEDD4 NEDD9 NEO1 NFKBIE NGF NGFR NLGN1 NLRP2 NME8 NMNAT2 NMT2 NOS3 NOSIP NOTCH1 NOTCH2 NOTCH3 NOTCH4 NPC1 NPY NRAS NRGN NSF NSFL1C NSG1 NSG2 NTN3 NTSR1 NUCB1 NUCB2 NUMA1 OBSL1 OCRL OGN OLFM3 OMD OPALIN OPRM1 OPTN OSBP OSBPL11 OSBPL9 P2RX3 P3H2 PACS1 PACSIN1 PAK1 PAK4 PAM PAQR3 PARM1 PARP10 PASK PAX2 PCSK1N PCSK5 PCSK6 PCSK7 PHETA1 PHETA2 POFUT3 POFUT4 PRKN PXYLP1 RETREG1 RIC1 RUBCN SKIL SLA2 SLAMF1 SLC11A1 SLC11A2 SLC17A5 SLC17A6 SLC17A7 SLC17A8 SLC18A1 SLC18A2 SLC18A3 SLC1A4 SLC1A5 SLC24A5 SLC26A6 SLC2A1 SLC2A4 SLC2A8 SLC30A2 SLC30A3 SLC30A4 SLC30A5 SLC30A7 SLC30A8 SLC32A1 SLC34A3 SLC39A2 SLC39A4 SLC3A2 SLC40A1 SLC45A2 SLC4A7 SLC5A7 SLC6A17 SLC9A6 SLIRP SMAGP SMO SMPD1 SNAP23 SNAP29 SNAP91 SNAPIN SNCA SNCAIP SND1 SNTB2 SNX15 SNX17 SNX18 SNX19 SNX21 SNX22 SNX24 SNX3 SNX33 SNX5 SNX6 SNX7 SNX9 SOCS1 SOD1 SORT1 SPACA1 SPACA3 SPACA4 SPACA7 SPAG8 SPAG9 SPARC SPAST SPESP1 SPG11 SPG21 SPHK1 SPINK1 SPINK13 SPINK2 SPINK5 SPINK8 SPIRE1 SPIRE2 SPP2 SPPL2A SPPL2B SPPL2C SPPL3 SPRED2 SPTBN2 SQSTM1 SREBF1 SREBF2 SRGAP2 SRGN SRI SSPN STAB1 STAB2 STARD4 STEAP2 STING1 STK16 STK26 STK31 STOM STON2 STX11 STX12 STX17 STX19 STX1A STX1B STX2 STX3 STX4 STX5 STX6 STX7 STXBP1 STXBP2 STXBP3 STXBP5 STXBP5L SUN1 SURF4 SV2A SV2B SV2C SVOP SYBU SYCN SYK SYN1 SYN2 SYN3 SYNGR1 SYNGR2 SYNGR3 SYNGR4 SYNPR SYNRG SYP SYPL1 SYPL2 SYT1 SYT10 SYT11 SYT12 SYT13 SYT17 SYT2 SYT3 SYT4 SYT5 SYT6 SYT7 SYT8 SYT9 SYTL1 SYTL2 SYTL3 SYTL4 SYTL5 TAOK2 TBC1D17 TBC1D2 TBC1D21 TBC1D25 TBC1D4 TBC1D5 TBC1D7 TBXA2R TCIRG1 TCP1 TECPR1 TEKT3 TENM1 TENM2 TEX101 TEX22 TEX261 TF TFR2 TFRC TGFA TGFB1 TGFB2 TGFB3 TGOLN2 TH THBS1 THBS2 TICAM1 TIMP1 TIMP3 TIRAP TLCD3B TLR1 TLR2 TLR6 TLR7 TLR9 TM9SF1 TMED10 TMED2 TMED3 TMED7 TMED9 TMEM163 TMEM168 TMEM184A TMEM187 TMEM190 TMEM198 TMEM225 TMEM33 TMEM35A TMEM67 TMEM74 TMSB4X TMX3 TNK2 TOR1A TP53INP1 TP53INP2 TPP1 TPRG1L TRAF7 TRAPPC11 TRAPPC3L TRAPPC4 TRAPPC8 TREML1 TRH TRIM21 TRIM36 TRIM72 TRIM9 TRIP11 TRPV2 TRPV4 TSKS TSSK1B TSSK2 TVP23A TXNDC8 TYR TYRP1 UBA52 UBB UBC UBQLN1 UBQLN2 UBQLN4 ULK2 UMOD UNC13D UNC93B1 UQCC1 USF3 USO1 USP14 USP6NL UVRAG VAMP1 VAMP2 VAMP3 VAMP4 VAMP5 VAMP7 VAMP8 VANGL2 VDAC1 VDAC2 VEGFA VEGFB VEGFC VEZT VGF VMA12 VMA21 VMA22 VOPP1 VPS11 VPS13A VPS16 VPS18 VPS33A VPS33B VPS41 VPS52 VPS53 VPS54 VTI1A VTI1B VWF WASHC1 WASL WDR7 WHAMM WIPF1 WIPI1 WLS WNT1 WNT3 WNT3A WNT4 WNT5A WNT5B WNT6 WNT7A WNT7B YIPF1 YIPF2 YIPF3 YIPF5 YIPF6 YKT6 YWHAB YWHAE YWHAG YWHAH YWHAQ YWHAZ ZDHHC13 ZDHHC17 ZDHHC8 ZFYVE21 ZG16 ZNRF1 ZNRF2 ZP1 ZP2 ZP3
Column: mmc5.xlsx-Table_S4-Unnamed_28
Caption: genes with FPKM >1 in at least one sample. Among ∼2,000 DE genes found (**Table S4**)  Table S4. Differential Expression Results for WT and AVL9- or DENND5A-KD Cells, Related to Figure 4

Genes (915): A1BG A2M AAK1 ABCA1 ABCA12 ABCA2 ABCA3 ABCB4 ABCC4 ABCC8 ACP2 ACP3 ACR ACRBP ACRV1 ACSBG1 ACTN1 ACTN2 ACTN4 ADA ADAM10 ADAM15 ADAM8 ADAMTS1 ADD2 ADGRF5 ADGRL4 AFTPH AGFG1 AGTRAP AHCY AHNAK2 AHSG AIMP1 AKAP3 AKT2 ALB ALDOA AMBRA1 AMN AMOT AMOTL1 AMOTL2 AMPH ANG ANGPTL6 ANKRD27 ANP32E ANXA1 ANXA11 ANXA13 ANXA2 ANXA3 ANXA5 ANXA6 ANXA7 AP1AR AP1B1 AP1G1 AP1G2 AP1M1 AP1M2 AP1S1 AP1S2 AP1S3 AP2A1 AP2A2 AP2B1 AP2M1 AP2S1 AP3B1 AP3B2 AP3M1 AP3M2 AP3S1 AP3S2 APBA1 APBA2 APH1B APLP2 APOA1 APOB APOE APOH APP APPBP2 AQP2 AQP6 ARAP1 ARC ARCN1 AREG ARF1 ARF6 ARFGEF2 ARFGEF3 ARHGAP21 ARHGAP30 ARHGDIB ARHGDIG ARHGEF2 ARL14 ARRB1 ARRB2 ARRDC1 ARRDC2 ARRDC4 ASTL ATG12 ATG14 ATG5 ATG9A ATG9B ATM ATP10B ATP13A2 ATP1A1 ATP1B3 ATP6V0A1 ATP6V0A2 ATP6V0A4 ATP6V0B ATP6V0C ATP6V0D1 ATP6V0D2 ATP6V0E1 ATP6V0E2 ATP6V1B2 ATP6V1C1 ATP6V1E2 ATP6V1G2 ATP7A ATP7B ATP8A1 ATP8B3 AVP AVPR1A AXIN1 AXIN2 AZU1 B2M BACE1 BAIAP2 BAIAP2L2 BCAP31 BCL2L1 BDNF BECN1 BECN2 BET1 BGN BICD1 BICD2 BLOC1S3 BLOC1S5 BLOC1S6 BMF BRCA2 BRSK1 BSG BTK C2CD5 C5AR1 C8orf44-SGK3 C9orf72 CA4 CACNG2 CACNG3 CACNG4 CACNG8 CADPS CADPS2 CALCOCO2 CALR CALU CALY CAMK2A CAMK2B CAMK2D CAMK2G CAMKV CAMP CANX CAPG CAPN11 CAPZA3 CARTPT CATSPER3 CATSPER4 CAV1 CAV2 CBARP CCDC88A CCL2 CCT4 CD163 CD207 CD2AP CD36 CD46 CD55 CD59 CD63 CD74 CD9 CD93 CDC37L1 CDC42 CDK16 CEMIP CFD CFTR CHGA CHGB CHIC1 CHIC2 CHMP3 CHMP4A CIMAP3 CKAP4 CLCA1 CLCN3 CLCN7 CLEC3B CLIC4 CLINT1 CLIP1 CLIP2 CLK3 CLN3 CLTA CLTB CLTC CLTCL1 CLU CLVS1 CLVS2 CNGA2 CNGA4 CNGB1 CNIH1 CNIH2 CNIH3 CNP CNST COL1A1 COL7A1 COLEC12 COMMD1 COMMD7 COMMD9 COPA COPB1 COPB2 COPE COPG1 COPG2 COPS4 COPS5 COPZ1 COPZ2 CORO1A CORO7 CPA3 CPE CPNE6 CRCP CRHBP CRISP3 CRISPLD2 CSPG5 CTLA4 CTNNA1 CTNS CTSB CTSC CTSD CTSG CTSH CTSV CTSW CTSZ CTTNBP2 CUBN CUZD1 CXADR CXCR4 CXXC4 CYB5R1 CYBA CYBB CYLC1 DAB2 DAB2IP DAPK2 DBH DBNL DCT DDC DEFA1 DEFA1B DEFA3 DEFA4 DEFA5 DENND1A DENND1B DENND1C DENND4C DGKD DGKI DIPK2A DISC1 DISP3 DLD DLG4 DLL1 DMBT1 DMTN DMXL2 DNAJC5 DNM1 DNM1L DNM2 DOC2A DPP4 DPP7 DPYSL3 DRD2 DRD3 DSC2 DST DTNBP1 DUSP16 DVL1 DVL2 DYNLT1 DYSF EBAG9 ECE1 ECE2 ECM1 ECPAS ECRG4 EDN1 EEA1 EGF EGFR EHD3 ELANE EMP2 ENKUR ENPEP ENTPD4 ENTPD7 EPN2 EPN3 EPS15 EQTN ERBB2 ERG28 ERP29 ESD EXOC3 EXOC3L1 F11R F13A1 F5 F8 FABP9 FAM170B FAM3C FAS FASLG FASN FCGR1A FCHO1 FCHO2 FES FFAR4 FGA FGB FGFR1 FGFR2 FGFR3 FGFR4 FGFRL1 FGG FLOT1 FLOT2 FLRT1 FMN2 FMNL1 FN1 FNBP1 FNBP1L FNDC3A FOLR1 FSTL3 FSTL4 FURIN FYCO1 FZD2 FZD4 FZD5 FZD6 GABARAP GABARAPL1 GABARAPL2 GABBR1 GABRA2 GAD1 GAD2 GAL GALNT15 GANAB GAS6 GBP5 GCG GCH1 GCHFR GCK GDE1 GGA2 GGH GGNBP2 GHRHR GHRL GIP GIPC1 GJA1 GLIPR1L1 GNA13 GNAI3 GNAS GNAT3 GNRH1 GOLGA2 GOLGA5 GOLIM4 GOPC GOSR1 GOSR2 GPER1 GPHRA GPNMB GPR107 GPR143 GPR161 GPRC5A GPRC5B GPRC5C GRIA1 GRIA2 GRIA3 GRIA4 GRIN1 GRIN2A GRIP1 GRM4 HAP1 HAX1 HBA1 HBA2 HBB HBEGF HCK HCRT HERC3 HEXA HEXB HFE HGF HILPDA HIP1 HIP1R HLA-A HLA-B HLA-C HLA-DPA1 HLA-DPB1 HLA-DQA1 HLA-DQA2 HLA-DQB1 HLA-DQB2 HLA-DRA HLA-DRB1 HLA-DRB3 HLA-DRB4 HLA-DRB5 HLA-E HLA-F HLA-G HM13 HP HPS1 HPS4 HPX HRG HSP90AA1 HSP90AB1 HSP90B1 HSPA5 HSPA8 HSPD1 HSPH1 HTR2A HTT HYAL1 HYAL2 HYAL3 HYOU1 ICA1 IDUA IFNGR2 IFT172 IFT74 IGF1 IGF2 IGF2R IGFBP2 IL15RA IL1B IL33 INPP5B INPP5F INS IQCF1 IQUB IRGM ISLR IST1 ITCH ITGA1 ITGA2B ITGA5 ITGAV ITGB1 ITGB2 ITGB3 ITGB5 ITIH3 ITIH4 ITM2B ITPR1 ITSN1 IZUMO1 KCNA1 KCNJ4 KCNK1 KCNK9 KCNQ1 KDELR1 KDELR2 KDELR3 KDR KIAA0319L KIF1B KIF5B KIFC3 KIT KLC1 KLHL12 KLK13 KLK5 KLK7 KNG1 KNL1 LACRT LAMP1 LAMP2 LAMP3 LAMP5 LDLR LDLRAP1 LEFTY2 LGALS3BP LGI3 LMAN1 LMAN2L LMBRD1 LNPEP LOXL1 LPAR1 LPAR2 LRGUK LRIG3 LRP1 LRP2 LRP6 LRRK2 LTF M6PR MALL MAP1LC3A MAP1LC3B MAP1LC3B2 MAP1LC3C MAP6D1 MAPKAP1 MARCHF1 MARCHF11 MARCHF2 MARCHF3 MARCHF8 MARCO MARVELD2 MARVELD3 MCFD2 MDM2 MEFV MFF MIB1 MLANA MLC1 MME MMP14 MMRN1 MPDZ MPO MREG MSR1 MT3 MTMR2 MTSS1 MYH11 MYO1C MYO1D MYO1E MYO5A MYO5B MYO6 MYO7A MYOC MYOF MYRIP N4BP3 NAP1L1 NAPSA NBR1 NCALD NCF1 NCF2 NCF4 NCS1 NCSTN NDEL1 NECAP1 NECAP2 NEU1 NGF NGFR NKD2 NLGN3 NOS1 NOS3 NOSTRIN NOTCH1 NPC1L1 NPPC NPTX1 NPY1R NRBF2 NRGN NRP1 NRSN1 NRSN2 NRXN1 NSG2 NTF3 NTF4 NTRK1 NTS NUCB1 NUMB OCA2 OCLN OCRL OGT OLFM4 OPRL1 OPTN ORAI1 ORM1 ORM2 OTOF OVGP1 OXT P4HB PACS1 PACSIN1 PACSIN2 PALM PAM PATE4 PCDH7 PCSK1 PCSK1N PCSK2 PCSK4 PCSK5 PCSK9 PDCD6 PDCD6IP PDE4B PDE6D PDGFA PDGFB PDGFRB PDIA3 PDIA4 PDIA6 PDPK1 PECAM1 PF4 PHACTR2 PHETA1 PHETA2 PHLDA1 PI4K2A PI4KA PICALM PICK1 PIGT PIK3C2A PIK3C2B PIK3C3 PIK3R4 PIKFYVE PKD1 PKN1 PLA1A PLA2G1B PLA2G2A PLA2G4A PLA2G4D PLAT PLD1 PLEKHF2 PLEKHG5 PLG PLIN3 PMEL POMC POMT1 PPBP PPIB PPT1 PRDX1 PRDX5 PRDX6 PRF1 PRG2 PROM2 PROS1 PRSS12 PRSS16 PSEN1 PSMC5 PTCH1 PTPN1 PTPN23 PTPRN PTPRN2 QSOX1 RAB10 RAB11A RAB11B RAB11FIP1 RAB11FIP2 RAB11FIP4 RAB11FIP5 RAB12 RAB13 RAB14 RAB17 RAB1A RAB1B RAB20 RAB21 RAB22A RAB23 RAB25 RAB26 RAB27A RAB27B RAB29 RAB2A RAB31 RAB32 RAB34 RAB35 RAB37 RAB38 RAB3A RAB3B RAB3C RAB3D RAB43 RAB4A RAB4B RAB5A RAB5B RAB5C RAB6A RAB6B RAB7A RAB7B RAB8A RAB8B RAB9A RAB9B RABAC1 RABEP1 RABEPK RAC1 RAC2 RACGAP1 RALA RAN RAPGEF2 RAPGEF6 RARRES2 RASSF9 RGL4 RGS19 RGS20 RHBG RHCG RHO RHOQ RILP RIN3 RINL RND2 RNF144A RNPEP ROR2 RP2 RPH3A RPH3AL RPN1 RPS27A RUSC1 RUSC2 SAA1 SAR1B SAYSD1 SCAMP1 SCAMP2 SCAMP4 SCAMP5 SCAP SCARB1 SCARF1 SCFD1 SCG2 SCG3 SCG5 SCGB1A1 SCGB3A2 SCGN SCN8A SCNN1B SCYL1 SCYL2 SDCBP SEC13 SEC22B SEC23A SEC23B SEC23IP SEC24A SEC24B SEC24C SEC24D SEC31A SEC31B SELENOP SELP SEMA4C SENP2 SERHL2 SERPINA1 SERPINA3 SERPINA4 SERPINA5 SERPINB3 SERPINE1 SERPINE2 SERPINF1 SERPINF2 SERPING1 SFN SFTPA1 SFTPA2 SFTPB SFTPC SFTPD SGIP1 SGK3 SH3BP4 SH3GL2 SH3GLB1 SH3KBP1 SH3TC2 SIPA1 SLC75A1 SPACA9 SPPL2C SPX STK26 TEPSIN VEGFD VIPAS39 VMA22
Column: mmc5.xlsx-Table_S4-Unnamed_29
Caption: genes with FPKM >1 in at least one sample. Among ∼2,000 DE genes found (**Table S4**)  Table S4. Differential Expression Results for WT and AVL9- or DENND5A-KD Cells, Related to Figure 4

Genes (99): ABCC4 ABCC5 ACAA2 ACE2 ALDH1A1 ALKBH5 ANXA5 APOBEC1 APOBR ARRDC3 ATOSA ATP5F1B ATP8B4 BCHE BLNK BMF CA12 CA13 CA2 CA4 CCDC148 CCDC198 CCPG1 CHRM4 CHST1 CLDN2 CMBL CPT1A CTSK CTSS CYP1A1 CYP1B1 DAO DHRS3 EGF EPN3 ERBB3 FLRT2 FNDC4 FOXO4 FRRS1 FYCO1 GABARAPL1 GCLC GOLM1 GPX2 GRB7 HBP1 HDAC5 HDAC8 HNF4A IFT172 IL33R INPP5J IRX3 KAT2B KCNJ16 KIAA1755 KLHL14 KLHL24 LOXL2 LRRC8D MAST4 MOCS1 MYO15B NQO1 ONECUT1 PCBD1 PDCD4 PIK3R1 PIPOX PLIN2 PPP1R3C PRSS12 RAB15 RAB17 RNASEL SAMD11 SCAMP5 SEMA4G SFTPD SIM1 SLC25A42 SLC7A11 SOS1 SPTBN2 SQSTM1 TCN2 TGFBR3 TMEM37 TNIP3 TP53INP1 TSHZ1 TXNIP UPK3B WEE1 YPEL3 ZFYVE1 ZNF234
Column: mmc3.xlsx-Table_S2-Unnamed_23
Caption: the expression distribution more normal and FPKM >1 (expressed) in at least one sample (**Table S2**)  Table S2. Expression Data for MDCKII WT Cells and Differential Expression Results from the Time Course RNA-seq Data, Related to Figure 2

Genes (85): ADGRG6 AMOTL2 ANKRD1 ARHGAP29 BIRC3 BRIX1 CAD CCN1 CCN2 CDC42EP3 CDR2 CFLAR CSRNP1 CYCS DUSP5 EDN1 EGR1 EML2 ENTPD3 EPHA2 ERRFI1 ETS1 FASN FOS GADD45B GMFB GPRC5B HSPD1 ICAM1 IDO1 IGFBP4 INHBA INSIG1 IRF8 JADE1 KIFC3 KLF6 KRT80 LDLR LIFR LIPG LMO7 LOX MARCKSL1 MDN1 MGAT4C MLLT10 MYC MZT1 NDUFAF4 NOP2 NUAK2 OSMR PCNP PDLIM5 PFKFB3 PLEC PLK2 PPTC7 RCAN1 RFK RND3 RUNX2 SACS SEMA3C SH3TC1 SLC19A2 SLC25A25 SNRPA1 SRM STC1 STK17A STX11 TGFB2 THAP5 TIMP3 TIPIN TM4SF1 TMEM47 TNFRSF12A TPBG TUBB UBE2QL1 VEGFA WNT7A
Column: mmc3.xlsx-Table_S2-Unnamed_25

Paper: PMC7567049 (part 7 of 8)
